Paper: PMC7247441
Gene lists read by software from the paper's tables and supplementary files (Rummagene). Names were converted to human gene symbols, whatever the organism studied; row order is not kept.

Column: fpsyt-11-00354.nxml--Gene
Caption: mode of inheritance, we identified gene mutations in CASKIN2, SLC25A10, NARF, ELANE and LINS1 (**Table 2**)  Autosomal recessive mutations with <0.01 minor allele frequencies in 1,000 genomes project, ExAC, and gnomAD databasesLINS1CASKIN2SLC25A10NARFELANE
Genes (5): CASKIN2, ELANE, LINS1, NARF, SLC25A10
